Paper: PMC11483340
Gene lists read by software from the paper's tables and supplementary files (Rummagene). Names were converted to human gene symbols, whatever the organism studied; row order is not kept.

Column: tcr-13-09-4593.nxml-Table_2-Target_list_1
Genes (20): AKT1, CASP3, CCL2, CTNNB1, CXCL8, EGFR, HMOX1, IL1B, IL6, JUN, MAPK1, MMP9, PPARG, PTGS2, SIRT1, SRC, STAT3, TLR4, TNF, TP53

Column: tcr-13-09-4593.nxml-Table_2-Target_list_2
Genes (20): AHR, AKT1, CASP3, CAT, CTNNB1, CYP2E1, EGFR, IL6, JUN, MAPK1, MMP9, PPARG, PTGS2, SIRT1, SRC, SREBF1, STAT3, TLR4, TNF, TP53

Column: tcr-13-09-4593.nxml-Table_2-Target_list_3
Genes (20): AKT1, CASP3, CCND1, CTNNB1, EGFR, HMOX1, IL10, IL1B, IL6, JUN, MAPK1, MMP9, PPARG, PTGS2, SIRT1, SRC, STAT3, TLR4, TNF, TP53
